Gene lists read by software from the paper's tables and supplementary files (Rummagene). Names were converted to human gene symbols, whatever the organism studied; row order is not kept.

Genes (18): MMP15 MMP12 MMP26 MMP23B MMP14 MMP28 MMP16 MMP27 MMP17 MMP3 MMP10 MMP13 MMP20 MMP7 MMP2 MMP8 MMP24 MMP9
Column: ijms-18-00905.nxml--Enzyme
Caption: membrane-type (MT)-MMPs—MMP-14 (MT1-MMP), MMP-15 (MT2-MMP), MMP-16 (MT3-MMP), MMP-17 (MT4-MMP), MMP-24 (MT5-MMP), and MMP-25 (MT6-MMP)—, (**Table 1**)  The matrix metalloproteinase (MMP) familyMMP-1MMP-2MMP-3MMP-4MMP-5MMP-6MMP-7MMP-8MMP-9MMP-10MMP-11MMP-12MMP-13MMP-14MMP-15MMP-16MMP-17MMP-18MMP-19MMP-20MMP-21MMP-22MMP-23MMP-24MMP-25MMP-26MMP-27MMP-28

Paper: PMC5454818
